Paper: PMC6707204
Source: Rummagene, which extracts columns of genes from supplementary tables. Genes are given as human symbols even where the study used another organism, and not in the table's order.

Column: 41525_2019_93_MOESM5_ESM.xlsx-Trans-Gene
Caption: and found a modest excess of transmitted, rare LGD (AF < 0.001 in ExAC v0.**3**)  Data Set 3
Genes (13): ATRX, AUTS2, HDAC4, KAT6B, LRP2, MECP2, NSD1, SCN1A, SMARCA4, TBX18, THRA, TINF2, ZMYM6

Column: 41525_2019_93_MOESM5_ESM.xlsx-Trans-Gene_GENCODE
Caption: and found a modest excess of transmitted, rare LGD (AF < 0.001 in ExAC v0.**3**)  Data Set 3
Genes (12): ATRX, AUTS2, HDAC4, KAT6B, LRP2, MECP2, NSD1, SCN1A, SMARCA4, TBX18, THRA, TINF2

Column: 41525_2019_93_MOESM5_ESM.xlsx-Un-trans-Gene; 41525_2019_93_MOESM5_ESM.xlsx-Un-trans-Gene_GENCODE
Caption: and found a modest excess of transmitted, rare LGD (AF < 0.001 in ExAC v0.**3**)  Data Set 3
Genes (10): DNMT3A, EHMT1, GNAS, KANSL1, KCNQ5, KIDINS220, NRXN1, SHANK2, SLC9A6, STXBP1

Column: 41525_2019_93_MOESM9_ESM.xlsx-TADA-GeneID
Caption: in the SPARK data and those that had a FDR ≤ 0.2 (Supplementary Data **7**)  Data Set 7
Genes (248): ABCF3, ABHD14A-ACY1, ACTB, ACY1, ADAMTS15, ADAMTS19, ADARB1, ADNP, AFF3, AFMID, AGPS, AGRN, AKAP10, ALDH6A1, ANK3, AP5Z1, APC2, ARF3, ARHGAP21, ARHGAP22, ARHGAP45, ARID1B, ASB12, ASPHD1, ASXL3, ATP11A, ATP6V1A, ATP8B3, BFSP1, BICDL1, BRSK2, CACNA1H, CADM2, CALD1, CASR, CBFA2T3, CBX1, CCNK, CD163, CELF6, CELSR2, CELSR3, CERS1, CERS4, CHCHD4, CHD2, CHD3, CHD8, CHRM5, CHTF18, CLCN4, CLIP2, CNDP1, CNTNAP2, COL21A1, CORO2B, CPZ, CUBN, CUL1, CUL7, CYP17A1, DAZAP1, DBN1, DCAF4, DCLK2, DENND3, DENND6B, DLEC1, DLG1, DMWD, DNAH14, DNER, DNMT3A, DOCK8, DPP6, DTD1, DTWD1, DTX3, DUOX2, EGR3, ENDOG, ENO3, EPHA1, EPN2, EVC, EZH2, FAM135A, FAT1, FBN2, FER1L6, FEZF2, FOXP1, FSCN1, FST, FUT6, GALNT4, GAPVD1, GDF1, GIGYF1, GPSM1, GYS1, HMCN2, HNRNPU, HRAS, HS6ST1, HSPBP1, IFT38, IGDCC4, ILRUN, ING2, IRF2BPL, ITGA4, ITGB4, ITGB6, ITSN1, KCNE4, KCNG3, KDM1B, KDM4C, KDM5B, KDM6B, KIF21B, KLC3, KLF5, LAMA3, LAMA4, LATS2, LHX4, LRP10, LRP4, LYST, LZTR1, MADD, MAP3K15, MBD5, MED13L, MEIS2, MKLN1, MLH3, MOCS3, MRPL14, MRPS28, MTMR8, MYCBP2, MYO15A, MYO9A, MYOF, NADSYN1, NAGLU, NALCN, NBAS, NBEA, NELL2, NFAT5, NKX6-1, NR4A2, NUP42, OR8B8, OSBP, PABPN1L, PAMR1, PAX5, PCDHGA12, PDE1B, PDE4DIP, PDK1, PHF14, PHF21B, PIEZO1, PKDREJ, PLXNA2, PNMT, PNPLA6, POC1B-GALNT4, POGZ, POLH, PPCS, PPP2R5C, PREX1, PTPN13, PTPRE, PTPRU, QRICH1, RALGAPB, RBM38, RCOR3, RERE, RIC1, RNASEH2A, RNF25, RPTOR, RTF1, SACS, SATB2, SCN2A, SERPINA5, SERPINB7, SETD1A, SH3RF3, SHANK3, SKA3, SLC24A1, SLC26A4, SLC4A2, SLC6A8, SMAD1, SMPD2, SNX29, SPRY1, SPTAN1, SRRM2, STK26, SYNE4, SYNGAP1, SYT6, SZT2, THBS1, TIPARP, TLK1, TMEM175, TMEM204, TMEM44, TMPRSS5, TRERF1, TRMT61A, TRPC7, TRPM2, TRPM8, TTC12, TTN, TUB, UBQLN4, UNKL, USP9X, VASH2, VEGFB, VWC2, WDR20, YBX1, ZBTB18, ZC3H7A, ZFP14, ZFYVE28, ZNF207, ZNF224, ZNF385D, ZNF454, ZNF548

Column: 41525_2019_93_MOESM9_ESM.xlsx-TADA-GeneName
Caption: in the SPARK data and those that had a FDR ≤ 0.2 (Supplementary Data **7**)  Data Set 7
Genes (249): ABCF3, ABHD14A-ACY1, ACTB, ACY1, ADAMTS15, ADAMTS19, ADARB1, ADNP, AFF3, AFMID, AGPS, AGRN, AKAP10, ALDH6A1, ANK3, AP5Z1, APC2, ARF3, ARHGAP21, ARHGAP22, ARHGAP45, ARID1B, ASB12, ASPHD1, ASXL3, ATP11A, ATP6V1A, ATP8B3, BFSP1, BICDL1, BRSK2, CACNA1H, CADM2, CALD1, CASR, CBFA2T3, CBX1, CCNK, CD163, CELF6, CELSR2, CELSR3, CERS1, CERS4, CHCHD4, CHD2, CHD3, CHD8, CHRM5, CHTF18, CLCN4, CLIP2, CNDP1, CNTNAP2, COL21A1, CORO2B, CPZ, CUBN, CUL1, CUL7, CYP17A1, DAZAP1, DBN1, DCAF4, DCLK2, DENND3, DENND6B, DLEC1, DLG1, DMWD, DNAH14, DNER, DNMT3A, DOCK8, DPP6, DTD1, DTWD1, DTX3, DUOX2, EGR3, ENDOG, ENO3, EPHA1, EPN2, EVC, EZH2, FAM135A, FAT1, FBN2, FER1L6, FEZF2, FOXP1, FSCN1, FST, FUT6, GALNT4, GAPVD1, GDF1, GIGYF1, GPSM1, GYS1, HMCN2, HNRNPU, HRAS, HS6ST1, HSPBP1, IFT38, IGDCC4, ILRUN, ING2, IRF2BPL, ITGA4, ITGB4, ITGB6, ITSN1, KCNE4, KCNG3, KDM1B, KDM4C, KDM5B, KDM6B, KIF21B, KLC3, KLF5, LAMA3, LAMA4, LATS2, LHX4, LRP10, LRP4, LYST, LZTR1, MADD, MAP3K15, MBD5, MED13L, MEIS2, MKLN1, MLH3, MOCS3, MRPL14, MRPS28, MTMR8, MYCBP2, MYO15A, MYO9A, MYOF, NADSYN1, NAGLU, NALCN, NBAS, NBEA, NELL2, NFAT5, NKX6-1, NPEPL1, NR4A2, NUP42, OR8B8, OSBP, PABPN1L, PAMR1, PAX5, PCDHGA12, PDE1B, PDE4DIP, PDK1, PHF14, PHF21B, PIEZO1, PKDREJ, PLXNA2, PNMT, PNPLA6, POC1B-GALNT4, POGZ, POLH, PPCS, PPP2R5C, PREX1, PTPN13, PTPRE, PTPRU, QRICH1, RALGAPB, RBM38, RCOR3, RERE, RIC1, RNASEH2A, RNF25, RPTOR, RTF1, SACS, SATB2, SCN2A, SERPINA5, SERPINB7, SETD1A, SH3RF3, SHANK3, SKA3, SLC24A1, SLC26A4, SLC4A2, SLC6A8, SMAD1, SMPD2, SNX29, SPRY1, SPTAN1, SRRM2, STK26, SYNE4, SYNGAP1, SYT6, SZT2, THBS1, TIPARP, TLK1, TMEM175, TMEM204, TMEM44, TMPRSS5, TRERF1, TRMT61A, TRPC7, TRPM2, TRPM8, TTC12, TTN, TUB, UBQLN4, UNKL, USP9X, VASH2, VEGFB, VWC2, WDR20, YBX1, ZBTB18, ZC3H7A, ZFP14, ZFYVE28, ZNF207, ZNF224, ZNF385D, ZNF454, ZNF548

Column: 41525_2019_93_MOESM8_ESM.xlsx-Mosaic_calls-gene
Caption: a novel approach to identify likely mosaic SNVs (Methods, Supplementary Figs. 3–8). We identified **6**  Data Set 6
Genes (63): ADGRB2, ALDH7A1, AMPD2, APC2, ATP8B1, BABAM2, BEGAIN, CALCA, CDC23, CHRDL1, CIZ1, CLIC5, CMC4, COL16A1, COPS7A, CREBBP, DMD, DNAH5, DSE, EGR3, ENTPD6, EPHA5, FBXL6, FBXO2, FGA, GNRH1, GP9, GPR158, GPR75, GSE1, GSTCD, HNRNPU, HS3ST3A1, IGFALS, KRT37, MACF1, MKLN1, NDC80, PCDHGA2, PDE4DIP, POLD1, POR, PTPDC1, RANBP6, RASA1, RBM38, SCD5, SEMG2, SKA3, SPNS1, SYNPO, TBC1D16, TMCO4, TRAF5, TSHR, UBASH3A, UBQLN4, USP28, VEPH1, WDR48, ZFHX3, ZFR2, ZNF74

Column: 41525_2019_93_MOESM12_ESM.xlsx-Inherited_CNV-DDG2P
Caption: our analyses and serve as positive controls to validate our genomic analyses (Supplementary Data **10**)  Data Set 10
Genes (6): CHAMP1, ITPR1, NRXN1, PRRT2, RBM8A, TBX1

Column: 41525_2019_93_MOESM12_ESM.xlsx-de_novo_SNV_indel-Genetic_Finding_HGNC; 41525_2019_93_MOESM12_ESM.xlsx-de_novo_SNV_indel-Gene_GENCODE
Caption: our analyses and serve as positive controls to validate our genomic analyses (Supplementary Data **10**)  Data Set 10
Genes (34): ACTB, ADNP, AKAP10, BRSK2, CHD2, CHD3, CHD8, CLCN4, CUL1, DPP6, FEZF2, FOXP1, GIGYF1, HNRNPU, IRF2BPL, ITSN1, KDM5B, MBD5, MEIS2, NBEA, NR4A2, PAX5, POGZ, QRICH1, RALGAPB, RERE, SATB2, SCN2A, SETD1A, SHANK3, SLC6A8, SPTAN1, SYNGAP1, ZBTB18

Column: 41525_2019_93_MOESM12_ESM.xlsx-inherited_SNV_indel-Genetic_Finding_HGNC; 41525_2019_93_MOESM12_ESM.xlsx-inherited_SNV_indel-Gene_GENCODE; 41525_2019_93_MOESM12_ESM.xlsx-inherited_SNV_indel-HGNC
Caption: our analyses and serve as positive controls to validate our genomic analyses (Supplementary Data **10**)  Data Set 10
Genes (5): ATRX, AUTS2, ITSN1, LRP2, MECP2

Column: 41525_2019_93_MOESM6_ESM.xlsx-rare_inherited_CNVs_SF_UW-Genes_Brain_Embryonically_Expressed
Caption: population and healthy controls18 in 206 affected offspring. Of these, 253 CNVs were inherited (0.5**4**)  Data Set 4
Genes (34): BAZ1A, BBS9, CDK8, CEP120, CHAMP1, CKAP2, CNTROB, COTL1, CPSF3, CUL3, FAM171A2, FBXO25, FBXO5, IFT81, IQGAP3, NCAPG2, NIPA2, NUP133, NUP155, OXA1L, PALB2, PDCD11, PHIP, PPP2R5E, PSPC1, PYGO1, SETMAR, SMAP1, SPNS1, TLCD3A, WDR36, XRN1, ZNF410, ZNF74

Column: 41525_2019_93_MOESM6_ESM.xlsx-rare_inherited_CNVs_SF_UW-Genes_Brain_critical
Caption: population and healthy controls18 in 206 affected offspring. Of these, 253 CNVs were inherited (0.5**4**)  Data Set 4
Genes (45): ABCA3, ACACA, ANO10, BTRC, CDK8, CEP120, CHL1, CNDP1, CNTN6, DLG1, DMXL1, DNAJC6, FAM171B, GNAI1, GRM5, HCN1, ITPR1, KCNAB3, KDM4C, KIF1A, LYST, MAP4, MED12L, NEK1, NINL, NIPA1, NPFFR1, NUP133, PAK1, PCBP3, PCCA, PDE3B, PI4KA, PLEKHG5, PSPC1, RAB37, RDH13, SEC31A, SPNS1, SYNE1, TFDP1, TM2D3, VPS13C, VPS53, ZFP1

Column: 41525_2019_93_MOESM6_ESM.xlsx-rare_inherited_CNVs_SF_UW-Genes_in_Stessman_et_al_2017
Caption: population and healthy controls18 in 206 affected offspring. Of these, 253 CNVs were inherited (0.5**4**)  Data Set 4
Genes (5): CUL3, DNAJC6, IQGAP3, ITPR1, PHIP

Column: 41525_2019_93_MOESM3_ESM.xlsx-1379probands_denovoSNVindels-ANN_GENE
Caption: We report the exome sequencing and genotyping results of **1**  Data Set 1
Genes (615): A2M, ABCB10, ABCC6, ABCF3, ABHD14A-ACY1, ACSM1, ACTB, ADAMTS15, ADAMTS19, ADARB1, ADARB2, ADCY10, ADGRG4, ADGRV1, ADNP, AFF3, AFMID, AGBL5, AGPS, AGRN, AKAP10, AKR7L, ALDH18A1, ALDH6A1, ALOX12B, ALS2CL, ALX1, AMER3, AMPD2, ANK2, ANK3, ANKK1, ANKRD65, ANKS6, ANO7, AP2A2, AP5Z1, APBB1IP, APC2, APOBEC3F, ARF3, ARHGAP10, ARHGAP21, ARHGAP22, ARHGAP45, ARHGEF10L, ARID1A, ARID1B, ARSG, ASB12, ASPHD1, ASXL3, ATAD2, ATN1, ATOX1, ATP11A, ATP6V0D2, ATP6V1A, ATP8A2, ATP8B3, B4GALT2, BAHD1, BARD1, BCORL1, BFSP1, BICDL1, BORCS6, BRSK2, BSN, BTAF1, C17orf107, CACNA1C, CACNA1H, CADM2, CALD1, CASR, CBFA2T3, CBX1, CCL13, CCNA2, CCNK, CD163, CDH24, CDHR2, CELF5, CELF6, CELSR2, CELSR3, CENPF, CEP120, CEP128, CERS4, CHCHD4, CHD2, CHD3, CHD7, CHD8, CHRM5, CHTF18, CLASP2, CLCN4, CLIC5, CLIP2, CLIP4, CLU, CMTR2, CNDP1, CNTLN, CNTNAP2, CNTRL, COL21A1, COL4A2, CORO2B, CPZ, CR1, CREBBP, CRLF1, CUBN, CUL1, CUL7, CYP17A1, DAZAP1, DBN1, DCAF4, DCBLD2, DCLK2, DDX54, DENND3, DENND6B, DEPDC5, DGKQ, DLEC1, DLG1, DLGAP1, DLST, DMWD, DNAH1, DNAH14, DNAH17, DNAH3, DNER, DNHD1, DNM1, DNMT3A, DOCK2, DOCK8, DOK4, DPP6, DSE, DSG4, DTD1, DTWD1, DTX3, DUOX2, DUS1L, DVL2, DYNC1I1, ECT2L, EFHC1, EGR3, EHBP1, EHF, EIF3K, EIF4A3, EIF4EBP1, EIPR1, EML3, ENDOD1, ENDOG, ENO3, EPC1, EPHA1, EPN2, EPPK1, ERICH6B, ETF1, ETFB, EVC, EVC2, EXOC4, EZH2, FADS2, FAM135A, FAM169A, FAM171A1, FAM186A, FAM228B, FANCL, FASN, FAT1, FBN2, FBXL18, FBXO46, FDFT1, FER1L6, FEZF2, FGB, FLG, FLII, FNBP4, FNDC11, FOXP1, FRMD5, FSCN1, FST, FUT6, FYN, G3BP1, GALNT2, GAPVD1, GDF1, GIGYF1, GLYCTK, GNE, GPSM1, GPSM2, GPX6, GRIN2B, GRM2, GTF3C3, GTF3C5, GYS1, H4C8, HAUS6, HCN2, HELQ, HMCN1, HMCN2, HNMT, HNRNPU, HOXD10, HOXD11, HPS1, HRAS, HS3ST3A1, HS6ST1, HSD17B2, HSF2BP, HSPBP1, HUWE1, IFT38, IGDCC4, IGSF22, IL17A, IL17B, IL36B, ILRUN, ING2, IRF2BPL, IRX4, ITGA4, ITGB4, ITGB6, ITSN1, KATNA1, KCNA7, KCNE4, KCNG3, KCNG4, KCNK5, KDM1B, KDM2B, KDM4C, KDM5B, KDM6B, KIF13A, KIF21B, KIF5C, KIFC2, KLC3, KLF5, KLHL17, KLHL40, KMT2B, KMT2E, KPRP, KRT5, LAMA1, LAMA3, LAMA4, LAMA5, LATS2, LHX4, LIG3, LINGO2, LINGO3, LOC102724971, LRP1, LRP10, LRP4, LRRC18, LRRD1, LTBP2, LYST, LZTR1, LZTS1, MADD, MAP3K15, MBD5, MCF2L, MDH1, MED12L, MED13L, MEI1, MEIS2, MEPCE, METTL27, MIB1, MISP, MKLN1, MLH3, MOB3B, MOCS3, MPP3, MRPL14, MRPL15, MRPS28, MRTO4, MUC16, MUC4, MYCBP2, MYO15A, MYO9A, MYOF, MYSM1, MZT1, NADSYN1, NAGLU, NALCN, NAV3, NBAS, NBEA, NEK10, NELL2, NFAT5, NHSL1, NKTR, NKX6-1, NOC4L, NPEPL1, NPR1, NR4A2, NRIP1, NUMBL, NUP42, NUP98, OR10G8, OR12D3, OR2H1, OR52E2, OR56A4, OR8B8, OSBP, PABPN1L, PADI1, PAMR1, PARL, PARP14, PARP16, PATL1, PAX5, PCDHGA12, PCNX3, PCSK5, PDE1B, PDE4DIP, PDK1, PDP2, PGBD5, PGGHG, PGLYRP2, PHF14, PHF21B, PHF3, PHKB, PIEZO1, PIEZO2, PIKFYVE, PIP5K1B, PKD1, PKD1L1, PKDREJ, PLCL2, PLEKHA4, PLEKHM1, PLIN1, PLXDC2, PLXNA2, PLXNB3, PMAIP1, PNMT, PNPLA6, POC1B-GALNT4, PODN, POGZ, POLH, POR, POTEC, POU2AF3, POU6F2, PPCS, PPFIBP1, PPP2R2A, PPP2R5C, PRADC1, PRAM1, PREX1, PRG4, PRICKLE2, PRKDC, PRLH, PRLHR, PRR33, PRSS12, PRSS36, PRSS53, PRUNE2, PSAPL1, PSG1, PTGS2, PTPN13, PTPN18, PTPRE, PTPRN, PTPRU, QRICH1, R3HDM2, RAB24, RALGAPB, RASA1, RBFOX2, RBM38, RBM44, RCOR3, REC8, RERE, RESF1, RFX3, RGL1, RGPD4, RGS3, RIBC1, RIC1, RNASEH2A, RNF220, RNF25, RNF31, RNH1, RPAP1, RPTOR, RRAGD, RREB1, RTF1, RTN4R, SACS, SAMD1, SATB2, SATL1, SBNO1, SCN10A, SCN11A, SCN2A, SEC61A2, SEMA5B, SERPINA5, SERPINB7, SETD1A, SF3B2, SFT2D1, SGO1, SH3PXD2B, SH3RF3, SHANK3, SIPA1L2, SKA3, SLAMF1, SLC15A1, SLC24A1, SLC24A5, SLC26A11, SLC26A4, SLC26A5, SLC28A3, SLC41A3, SLC45A3, SLC4A2, SLC5A1, SLC6A8, SLF1, SMAD1, SMPD2, SNAPC2, SNX27, SNX29, SOCS7, SON, SPATA13, SPEG, SPMIP4, SPNS1, SPRY1, SPTAN1, SPTBN4, SREK1, SRGAP3, SRRM2, SS18, SSU72, STK10, STK26, STXBP2, SUGT1, SUSD5, SV2A, SVEP1, SYNE4, SYNGAP1, SYNPO, SYT6, SYT8, SZT2, TBC1D10B, TBK1, TCHH, TEDC1, THBS1, THOP1, TIPARP, TLK1, TMEM175, TMEM179B, TMEM204, TMEM44, TMPRSS5, TNFRSF8, TNPO2, TOMM40, TOP2A, TREH, TRERF1, TRIM2, TRIM36, TRIM41, TRMT61A, TRPC7, TRPM2, TRPM8, TSPAN4, TTC12, TTN, TUB, TULP1, TXK, TXN2, TXNDC16, UACA, UBAP2, UBASH3A, UBQLN4, UBR3, UGT1A6, UNKL, UROC1, USP9X, UTP11, UTRN, VASH2, VASN, VEGFB, VEPH1, VIRMA, VWA8, VWC2, WDFY3, WDR1, WDR20, WFDC3, WLS, WNT7B, WRN, XPC, YBX1, ZBTB18, ZBTB49, ZC3H7A, ZCWPW1, ZFP14, ZFP36L1, ZFR2, ZFYVE28, ZHX1, ZIM2, ZNF117, ZNF207, ZNF215, ZNF224, ZNF227, ZNF311, ZNF335, ZNF385D, ZNF433, ZNF454, ZNF512B, ZNF536, ZNF548, ZNF559, ZNF619, ZNF621, ZNF74, ZNF823, ZNF830, ZNRF1, ZP2, ZP3, ZSCAN32

Column: 41525_2019_93_MOESM3_ESM.xlsx-1379probands_denovoSNVindels-ANN_GENEID
Caption: We report the exome sequencing and genotyping results of **1**  Data Set 1
Genes (608): A2M, ABCB10, ABCC6, ABCF3, ABHD14A-ACY1, ACSM1, ACTB, ADAMTS15, ADAMTS19, ADARB1, ADARB2, ADCY10, ADGRG4, ADGRV1, ADNP, AFF3, AFMID, AGBL5, AGPS, AGRN, AKAP10, AKR7L, ALDH18A1, ALDH6A1, ALOX12B, ALS2CL, ALX1, AMER3, AMPD2, ANK2, ANK3, ANKK1, ANKRD65, ANKS6, ANO7, AP2A2, AP5Z1, APBB1IP, APC2, APOBEC3F, ARF3, ARHGAP10, ARHGAP21, ARHGAP22, ARHGAP45, ARHGEF10L, ARID1A, ARID1B, ARSG, ASB12, ASPHD1, ASXL3, ATAD2, ATN1, ATOX1, ATP11A, ATP6V0D2, ATP6V1A, ATP8A2, ATP8B3, B4GALT2, BAHD1, BARD1, BCORL1, BFSP1, BICDL1, BORCS6, BRSK2, BSN, BTAF1, C17orf107, CACNA1C, CACNA1H, CADM2, CALD1, CASR, CBFA2T3, CBX1, CCL13, CCNA2, CCNK, CD163, CDH24, CDHR2, CELF5, CELSR2, CELSR3, CENPF, CEP120, CEP128, CERS4, CHCHD4, CHD2, CHD3, CHD7, CHD8, CHRM5, CHTF18, CLASP2, CLCN4, CLIC5, CLIP2, CLIP4, CLU, CMTR2, CNDP1, CNTLN, CNTNAP2, CNTRL, COL21A1, COL4A2, CORO2B, CPZ, CR1, CREBBP, CRLF1, CUBN, CUL1, CUL7, CYP17A1, DAZAP1, DBN1, DCAF4, DCBLD2, DCLK2, DDX54, DENND3, DENND6B, DEPDC5, DGKQ, DLEC1, DLG1, DLGAP1, DLST, DMWD, DNAH1, DNAH14, DNAH17, DNAH3, DNER, DNHD1, DNM1, DNMT3A, DOCK2, DOCK8, DOK4, DPP6, DSE, DSG4, DTD1, DTWD1, DTX3, DUOX2, DUS1L, DVL2, DYNC1I1, ECT2L, EFHC1, EGR3, EHBP1, EHF, EIF3K, EIF4A3, EIF4EBP1, EIPR1, EML3, ENDOD1, ENDOG, ENO3, EPC1, EPHA1, EPN2, ERICH6B, ETF1, ETFB, EVC, EVC2, EXOC4, EZH2, FADS2, FAM135A, FAM169A, FAM171A1, FAM186A, FAM228B, FANCL, FASN, FAT1, FBN2, FBXL18, FBXO46, FDFT1, FER1L6, FEZF2, FGB, FLG, FLII, FNBP4, FNDC11, FOXP1, FRMD5, FSCN1, FST, FUT6, FYN, G3BP1, GALNT2, GAPVD1, GDF1, GIGYF1, GLYCTK, GNE, GPSM1, GPSM2, GPX6, GRIN2B, GRM2, GTF3C3, GTF3C5, GYS1, H4C8, HAUS6, HCN2, HELQ, HMCN1, HMCN2, HNMT, HNRNPU, HOXD10, HOXD11, HPS1, HRAS, HS3ST3A1, HS6ST1, HSD17B2, HSF2BP, HSPBP1, HUWE1, IFT38, IGDCC4, IGSF22, IL17A, IL17B, IL36B, ILRUN, ING2, IRF2BPL, IRX4, ITGA4, ITGB4, ITGB6, ITSN1, KATNA1, KCNA7, KCNE4, KCNG3, KCNG4, KCNK5, KDM1B, KDM2B, KDM4C, KDM5B, KDM6B, KIF13A, KIF21B, KIF5C, KIFC2, KLC3, KLF5, KLHL17, KLHL40, KMT2B, KMT2E, KPRP, KRT5, LAMA1, LAMA3, LAMA4, LAMA5, LATS2, LHX4, LIG3, LINGO2, LINGO3, LRP1, LRP10, LRP4, LRRC18, LRRD1, LTBP2, LYST, LZTR1, LZTS1, MADD, MAP3K15, MBD5, MCF2L, MDH1, MED12L, MED13L, MEI1, MEIS2, MEPCE, METTL27, MIB1, MISP, MKLN1, MLH3, MOB3B, MOCS3, MPP3, MRPL14, MRPL15, MRPS28, MRTO4, MUC16, MUC4, MYCBP2, MYO15A, MYO9A, MYOF, MYSM1, MZT1, NADSYN1, NAGLU, NALCN, NAV3, NBAS, NBEA, NEK10, NELL2, NFAT5, NHSL1, NKTR, NKX6-1, NOC4L, NPR1, NR4A2, NRIP1, NUMBL, NUP42, NUP98, OR10G8, OR12D3, OR2H1, OR52E2, OR56A4, OR8B8, OSBP, PABPN1L, PADI1, PAMR1, PARL, PARP14, PARP16, PATL1, PAX5, PCDHGA12, PCNX3, PCSK5, PDE1B, PDE4DIP, PDK1, PDP2, PGBD5, PGGHG, PGLYRP2, PHF14, PHF21B, PHF3, PHKB, PIEZO1, PIEZO2, PIKFYVE, PIP5K1B, PKD1, PKD1L1, PKDREJ, PLCL2, PLEKHA4, PLEKHM1, PLIN1, PLXDC2, PLXNA2, PLXNB3, PMAIP1, PNMT, PNPLA6, POC1B-GALNT4, PODN, POGZ, POLH, POR, POTEC, POU2AF3, POU6F2, PPCS, PPFIBP1, PPP2R2A, PPP2R5C, PRADC1, PRAM1, PREX1, PRG4, PRICKLE2, PRKDC, PRLH, PRLHR, PRSS12, PRSS36, PRSS53, PRUNE2, PSAPL1, PSG1, PTGS2, PTPN13, PTPN18, PTPRE, PTPRN, PTPRU, QRICH1, R3HDM2, RAB24, RALGAPB, RASA1, RBFOX2, RBM38, RBM44, RCOR3, REC8, RERE, RESF1, RFX3, RGL1, RGPD4, RGS3, RIBC1, RIC1, RNASEH2A, RNF220, RNF25, RNF31, RNH1, RPAP1, RPTOR, RRAGD, RREB1, RTF1, RTN4R, SACS, SAMD1, SATB2, SATL1, SBNO1, SCN10A, SCN11A, SCN2A, SEC61A2, SEMA5B, SERPINA5, SERPINB7, SETD1A, SF3B2, SFT2D1, SGO1, SH3PXD2B, SH3RF3, SHANK3, SIPA1L2, SKA3, SLAMF1, SLC15A1, SLC24A1, SLC24A5, SLC26A11, SLC26A4, SLC26A5, SLC28A3, SLC41A3, SLC45A3, SLC4A2, SLC5A1, SLC6A8, SLF1, SMAD1, SMPD2, SNAPC2, SNX27, SNX29, SON, SPATA13, SPEG, SPMIP4, SPNS1, SPRY1, SPTAN1, SPTBN4, SREK1, SRGAP3, SRRM2, SS18, SSU72, STK10, STK26, STXBP2, SUGT1, SUSD5, SV2A, SVEP1, SYNE4, SYNGAP1, SYNPO, SYT6, SYT8, SZT2, TBC1D10B, TBK1, TCHH, TEDC1, THBS1, THOP1, TIPARP, TLK1, TMEM175, TMEM179B, TMEM204, TMEM44, TMPRSS5, TNFRSF8, TNPO2, TOMM40, TOP2A, TREH, TRERF1, TRIM2, TRIM36, TRIM41, TRMT61A, TRPC7, TRPM2, TRPM8, TSPAN4, TTC12, TTN, TUB, TULP1, TXK, TXN2, TXNDC16, UACA, UBAP2, UBASH3A, UBQLN4, UBR3, UGT1A6, UNKL, UROC1, USP9X, UTP11, UTRN, VASH2, VASN, VEGFB, VEPH1, VIRMA, VWA8, VWC2, WDFY3, WDR1, WDR20, WFDC3, WLS, WNT7B, WRN, XPC, YBX1, ZBTB18, ZBTB49, ZC3H7A, ZCWPW1, ZFP14, ZFP36L1, ZFR2, ZFYVE28, ZHX1, ZIM2, ZNF207, ZNF215, ZNF224, ZNF227, ZNF311, ZNF335, ZNF385D, ZNF433, ZNF454, ZNF512B, ZNF536, ZNF548, ZNF559, ZNF619, ZNF621, ZNF74, ZNF823, ZNF830, ZNRF1, ZP2, ZP3, ZSCAN32

Column: 41525_2019_93_MOESM3_ESM.xlsx-1379probands_denovoSNVindels-Gene_GENCODE
Caption: We report the exome sequencing and genotyping results of **1**  Data Set 1
Genes (599): A2M, ABCB10, ABCC6, ABCF3, ACSM1, ACTB, ADAMTS15, ADAMTS19, ADARB1, ADARB2, ADCY10, ADGRG4, ADGRV1, ADNP, AFF3, AFMID, AGBL5, AGPS, AGRN, AKAP10, AKR7L, ALDH18A1, ALDH6A1, ALOX12B, ALS2CL, ALX1, AMER3, AMPD2, ANK2, ANK3, ANKK1, ANKRD65, ANKS6, ANO7, AP2A2, AP5Z1, APBB1IP, APC2, APOBEC3F, ARHGAP10, ARHGAP21, ARHGAP22, ARHGAP45, ARHGEF10L, ARID1A, ARID1B, ARSG, ASPHD1, ASXL3, ATAD2, ATN1, ATOX1, ATP11A, ATP6V0D2, ATP6V1A, ATP8A2, ATP8B3, B4GALT2, BAHD1, BARD1, BCORL1, BFSP1, BICDL1, BORCS6, BRSK2, BSN, BTAF1, C17orf107, CACNA1C, CACNA1H, CADM2, CALD1, CASR, CBFA2T3, CBX1, CCL13, CCNA2, CCNK, CD163, CDH24, CDHR2, CELF5, CELSR2, CELSR3, CENPF, CEP120, CEP128, CERS4, CHCHD4, CHD2, CHD3, CHD7, CHD8, CHRM5, CHTF18, CLASP2, CLCN4, CLIC5, CLIP2, CLIP4, CLU, CMTR2, CNDP1, CNTLN, CNTNAP2, CNTRL, COL21A1, COL4A2, CORO2B, CPZ, CR1, CREBBP, CRLF1, CUBN, CUL1, CUL7, CYP17A1, DAZAP1, DBN1, DCAF4, DCBLD2, DCLK2, DDX54, DENND3, DENND6B, DEPDC5, DGKQ, DLEC1, DLG1, DLGAP1, DLST, DMWD, DNAH1, DNAH14, DNAH17, DNAH3, DNER, DNHD1, DNM1, DNMT3A, DOCK2, DOCK8, DOK4, DPP6, DSE, DSG4, DTD1, DTWD1, DTX3, DUOX2, DUS1L, DVL2, DYNC1I1, ECT2L, EFHC1, EGR3, EHBP1, EHF, EIF3K, EIF4A3, EIF4EBP1, EIPR1, EML3, ENDOD1, ENDOG, ENO3, EPC1, EPHA1, EPN2, ERICH6B, ETF1, ETFB, EVC, EVC2, EXOC4, EYS, EZH2, FAM135A, FAM169A, FAM171A1, FAM186A, FANCL, FASN, FAT1, FBN2, FBXL18, FBXO46, FDFT1, FER1L6, FEZF2, FGB, FLG, FLII, FNBP4, FNDC11, FOXP1, FRMD5, FSCN1, FST, FUT6, FYN, G3BP1, GALNT2, GAPVD1, GIGYF1, GLYCTK, GNE, GPSM1, GPSM2, GPX6, GRIN2B, GRM2, GTF3C3, GTF3C5, GYS1, H4C8, HAUS6, HCN2, HELQ, HMCN1, HMCN2, HNMT, HNRNPU, HOXD10, HOXD11, HPS1, HRAS, HS3ST3A1, HS6ST1, HSD17B2, HSF2BP, HSPBP1, HUWE1, IFT38, IGDCC4, IGSF22, IL17A, IL17B, IL36B, ILRUN, ING2, IRF2BPL, IRX4, ITGA4, ITGB4, ITGB6, ITSN1, KATNA1, KCNA7, KCNE4, KCNG3, KCNG4, KCNK5, KDM1B, KDM2B, KDM4C, KDM5B, KDM6B, KIF13A, KIF21B, KIF5C, KIFC2, KLC3, KLF5, KLHL17, KLHL40, KMT2B, KMT2E, KPRP, KRT5, LAMA1, LAMA3, LAMA4, LAMA5, LATS2, LHX4, LIG3, LINGO2, LINGO3, LRP1, LRP10, LRP4, LRRC18, LRRD1, LTBP2, LYST, LZTR1, LZTS1, MADD, MAP3K15, MBD5, MCF2L, MDH1, MED12L, MED13L, MEI1, MEIS2, MEPCE, METTL27, MIB1, MISP, MKLN1, MLH3, MOB3B, MOCS3, MPP3, MRPL14, MRPL15, MRPS28, MRTO4, MUC16, MUC4, MYCBP2, MYO15A, MYO9A, MYOF, MYSM1, MZT1, NADSYN1, NAGLU, NALCN, NAV3, NBAS, NBEA, NEK10, NELL2, NFAT5, NHSL1, NKTR, NKX6-1, NOC4L, NPR1, NR4A2, NRIP1, NUMBL, NUP42, NUP98, OR10G8, OR12D3, OR2H1, OR52E2, OR56A4, OR8B8, OSBP, PABPN1L, PADI1, PAMR1, PARL, PARP14, PARP16, PATL1, PAX5, PCDHGA12, PCNX3, PCSK5, PDE1B, PDE4DIP, PDK1, PDP2, PGBD5, PGGHG, PGLYRP2, PHF14, PHF21B, PHKB, PIEZO1, PIEZO2, PIKFYVE, PIP5K1B, PKD1, PKD1L1, PKDREJ, PLCL2, PLEKHA4, PLEKHM1, PLIN1, PLXDC2, PLXNA2, PLXNB3, PMAIP1, PNMT, PNPLA6, PODN, POGZ, POLH, POR, POTEC, POU2AF3, POU6F2, PPCS, PPFIBP1, PPP2R2A, PPP2R5C, PRADC1, PRAM1, PREX1, PRG4, PRICKLE2, PRKDC, PRLH, PRLHR, PRSS12, PRSS36, PRSS53, PRUNE2, PSAPL1, PSG1, PTGS2, PTPN13, PTPN18, PTPRE, PTPRN, PTPRU, QRICH1, R3HDM2, RAB24, RALGAPB, RASA1, RBFOX2, RBM38, RBM44, RCOR3, REC8, RERE, RESF1, RFX3, RGL1, RGPD4, RGS3, RIBC1, RIC1, RNASEH2A, RNF220, RNF25, RNF31, RNH1, RPAP1, RPTOR, RRAGD, RREB1, RTF1, RTN4R, SACS, SAMD1, SATB2, SATL1, SBNO1, SCN10A, SCN11A, SCN2A, SEC61A2, SEMA5B, SERPINA5, SERPINB7, SETD1A, SF3B2, SFT2D1, SGO1, SH3PXD2B, SH3RF3, SHANK3, SIPA1L2, SKA3, SLAMF1, SLC15A1, SLC24A1, SLC24A5, SLC26A11, SLC26A4, SLC26A5, SLC28A3, SLC41A3, SLC45A3, SLC4A2, SLC5A1, SLC6A8, SLF1, SMAD1, SMPD2, SNAPC2, SNX27, SNX29, SON, SPEG, SPMIP4, SPNS1, SPRY1, SPTAN1, SPTBN4, SREK1, SRGAP3, SRRM2, SS18, SSU72, STK10, STK26, STXBP2, SUGT1, SUSD5, SV2A, SVEP1, SYNE4, SYNGAP1, SYNPO, SYT6, SYT8, SZT2, TBC1D10B, TBK1, TCHH, TEDC1, THBS1, THOP1, TIPARP, TLK1, TMEM175, TMEM179B, TMEM204, TMEM44, TMPRSS5, TNFRSF8, TNPO2, TOMM40, TOP2A, TREH, TRERF1, TRIM2, TRIM36, TRIM41, TRMT61A, TRPC7, TRPM2, TRPM8, TSPAN4, TTC12, TTN, TUB, TULP1, TXK, TXN2, TXNDC16, UACA, UBAP2, UBASH3A, UBQLN4, UBR3, UGT1A6, UNKL, UROC1, USP9X, UTP11, UTRN, VASH2, VASN, VEGFB, VEPH1, VIRMA, VWA8, VWC2, WDFY3, WDR1, WDR20, WFDC3, WLS, WNT7B, WRN, XPC, YBX1, ZBTB18, ZBTB49, ZC3H7A, ZCWPW1, ZFP14, ZFP36L1, ZFR2, ZFYVE28, ZHX1, ZIM2, ZNF207, ZNF215, ZNF224, ZNF227, ZNF311, ZNF335, ZNF385D, ZNF433, ZNF454, ZNF512B, ZNF536, ZNF559, ZNF619, ZNF621, ZNF74, ZNF823, ZNF830, ZNRF1, ZP2, ZP3, ZSCAN32

Column: 41525_2019_93_MOESM3_ESM.xlsx-1379probands_denovoSNVindels-Alias
Caption: We report the exome sequencing and genotyping results of **1**  Data Set 1
Genes (605): A2M, ABCB10, ABCC6, ABCF3, ACSM1, ACTB, ADAMTS15, ADAMTS19, ADARB1, ADARB2, ADCY10, ADGRG4, ADGRV1, ADNP, AFF3, AFMID, AGBL5, AGPS, AGRN, AKAP10, AKR7L, ALDH18A1, ALDH6A1, ALOX12B, ALS2CL, ALX1, AMER3, AMPD2, ANK2, ANK3, ANKK1, ANKRD65, ANKS6, ANO7, AP2A2, AP5Z1, APBB1IP, APC2, APOBEC3F, ARHGAP10, ARHGAP21, ARHGAP22, ARHGAP45, ARHGEF10L, ARID1A, ARID1B, ARSG, ASPHD1, ASXL3, ATAD2, ATN1, ATOX1, ATP11A, ATP6V0D2, ATP6V1A, ATP8A2, ATP8B3, B4GALT2, BAHD1, BARD1, BCORL1, BFSP1, BICDL1, BORCS6, BRSK2, BSN, BTAF1, C17orf107, CACNA1C, CACNA1H, CADM2, CALD1, CASR, CBFA2T3, CBX1, CCL13, CCNA2, CCNK, CD163, CDH24, CDHR2, CELF5, CELSR2, CELSR3, CENPF, CEP120, CEP128, CERS4, CHCHD4, CHD2, CHD3, CHD7, CHD8, CHRM5, CHTF18, CLASP2, CLCN4, CLIC5, CLIP2, CLIP4, CLU, CMTR2, CNDP1, CNTLN, CNTNAP2, CNTRL, COL21A1, COL4A2, CORO2B, CPZ, CR1, CREBBP, CRLF1, CUBN, CUL1, CUL7, CYP17A1, DAZAP1, DBN1, DCAF4, DCBLD2, DCLK2, DDX54, DENND3, DENND6B, DEPDC5, DGKQ, DLEC1, DLG1, DLGAP1, DLST, DMWD, DNAH1, DNAH14, DNAH17, DNAH3, DNER, DNHD1, DNM1, DNMT3A, DOCK2, DOCK8, DOK4, DPP6, DSE, DSG4, DTD1, DTWD1, DTX3, DUOX2, DUS1L, DVL2, DYNC1I1, ECT2L, EFHC1, EGR3, EHBP1, EHF, EIF3K, EIF4A3, EIF4EBP1, EIPR1, EML3, ENDOD1, ENDOG, ENO3, EPC1, EPHA1, EPN2, EPPK1, ERICH6B, ETF1, ETFB, EVC, EVC2, EXOC4, EYS, EZH2, FAM135A, FAM169A, FAM171A1, FAM186A, FANCL, FASN, FAT1, FBN2, FBXL18, FBXO46, FDFT1, FER1L6, FEZF2, FGB, FLG, FLII, FNBP4, FNDC11, FOXP1, FRMD5, FSCN1, FST, FUT6, FYN, G3BP1, GALNT2, GAPVD1, GIGYF1, GLYCTK, GNE, GPSM1, GPSM2, GPX6, GRIN2B, GRM2, GTF3C3, GTF3C5, GYS1, H4C8, HAUS6, HCN2, HELQ, HMCN1, HMCN2, HNMT, HNRNPU, HOXD10, HOXD11, HPS1, HRAS, HS3ST3A1, HS6ST1, HSD17B2, HSF2BP, HSPBP1, HUWE1, IFT38, IGDCC4, IGSF22, IL17A, IL17B, IL36B, ILRUN, ING2, IRF2BPL, IRX4, ITGA4, ITGB4, ITGB6, ITSN1, KATNA1, KCNA7, KCNE4, KCNG3, KCNG4, KCNK5, KDM1B, KDM2B, KDM4C, KDM5B, KDM6B, KIF13A, KIF21B, KIF5C, KIFC2, KLC3, KLF5, KLHL17, KLHL40, KMT2B, KMT2E, KPRP, KRT5, LAMA1, LAMA3, LAMA4, LAMA5, LATS2, LHX4, LIG3, LINGO2, LINGO3, LOC102724971, LRP1, LRP10, LRP4, LRRC18, LRRD1, LTBP2, LYST, LZTR1, LZTS1, MADD, MAP3K15, MBD5, MCF2L, MDH1, MED12L, MED13L, MEI1, MEIS2, MEPCE, METTL27, MIB1, MISP, MKLN1, MLH3, MOB3B, MOCS3, MPP3, MRPL14, MRPL15, MRPS28, MRTO4, MUC16, MUC4, MYCBP2, MYO15A, MYO9A, MYOF, MYSM1, MZT1, NADSYN1, NAGLU, NALCN, NAV3, NBAS, NBEA, NEK10, NELL2, NFAT5, NHSL1, NKTR, NKX6-1, NOC4L, NPEPL1, NPR1, NR4A2, NRIP1, NUMBL, NUP42, NUP98, OR10G8, OR12D3, OR2H1, OR52E2, OR56A4, OR8B8, OSBP, PABPN1L, PADI1, PAMR1, PARL, PARP14, PARP16, PATL1, PAX5, PCDHGA12, PCNX3, PCSK5, PDE1B, PDE4DIP, PDK1, PDP2, PGBD5, PGGHG, PGLYRP2, PHF14, PHF21B, PHKB, PIEZO1, PIEZO2, PIKFYVE, PIP5K1B, PKD1, PKD1L1, PKDREJ, PLCL2, PLEKHA4, PLEKHM1, PLIN1, PLXDC2, PLXNA2, PLXNB3, PMAIP1, PNMT, PNPLA6, PODN, POGZ, POLH, POR, POTEC, POU2AF3, POU6F2, PPCS, PPFIBP1, PPP2R2A, PPP2R5C, PRADC1, PRAM1, PREX1, PRG4, PRICKLE2, PRKDC, PRLH, PRLHR, PRR33, PRSS12, PRSS36, PRSS53, PRUNE2, PSAPL1, PSG1, PTGS2, PTPN13, PTPN18, PTPRE, PTPRN, PTPRU, QRICH1, R3HDM2, RAB24, RALGAPB, RASA1, RBFOX2, RBM38, RBM44, RCOR3, REC8, RERE, RESF1, RFX3, RGL1, RGPD4, RGS3, RIBC1, RIC1, RNASEH2A, RNF220, RNF25, RNF31, RNH1, RPAP1, RPTOR, RRAGD, RREB1, RTF1, RTN4R, SACS, SAMD1, SATB2, SATL1, SBNO1, SCN10A, SCN11A, SCN2A, SEC61A2, SEMA5B, SERPINA5, SERPINB7, SETD1A, SF3B2, SFT2D1, SGO1, SH3PXD2B, SH3RF3, SHANK3, SIPA1L2, SKA3, SLAMF1, SLC15A1, SLC24A1, SLC24A5, SLC26A11, SLC26A4, SLC26A5, SLC28A3, SLC41A3, SLC45A3, SLC4A2, SLC5A1, SLC6A8, SLF1, SMAD1, SMPD2, SNAPC2, SNX27, SNX29, SOCS7, SON, SPEG, SPMIP4, SPNS1, SPRY1, SPTAN1, SPTBN4, SREK1, SRGAP3, SRRM2, SS18, SSU72, STK10, STK26, STXBP2, SUGT1, SUSD5, SV2A, SVEP1, SYNE4, SYNGAP1, SYNPO, SYT6, SYT8, SZT2, TBC1D10B, TBK1, TCHH, TEDC1, THBS1, THOP1, TIPARP, TLK1, TMEM175, TMEM179B, TMEM204, TMEM44, TMPRSS5, TNFRSF8, TNPO2, TOMM40, TOP2A, TREH, TRERF1, TRIM2, TRIM36, TRIM41, TRMT61A, TRPC7, TRPM2, TRPM8, TSPAN4, TTC12, TTN, TUB, TULP1, TXK, TXN2, TXNDC16, UACA, UBAP2, UBASH3A, UBQLN4, UBR3, UGT1A6, UNKL, UROC1, USP9X, UTP11, UTRN, VASH2, VASN, VEGFB, VEPH1, VIRMA, VWA8, VWC2, WDFY3, WDR1, WDR20, WFDC3, WLS, WNT7B, WRN, XPC, YBX1, ZBTB18, ZBTB49, ZC3H7A, ZCWPW1, ZFP14, ZFP36L1, ZFR2, ZFYVE28, ZHX1, ZIM2, ZNF117, ZNF207, ZNF215, ZNF224, ZNF227, ZNF311, ZNF335, ZNF385D, ZNF433, ZNF454, ZNF512B, ZNF536, ZNF559, ZNF619, ZNF621, ZNF74, ZNF823, ZNF830, ZNRF1, ZP2, ZP3, ZSCAN32

Column: 41525_2019_93_MOESM10_ESM.xlsx-Combined-Unnamed_0
Caption: case reports not included in the meta-analysis, membership in gene sets previously associated with ASD,3,4,7,**8**  Data Set 8
Genes (30): ADAMTS15, AKAP10, BRSK2, CHCHD4, CHD3, CPZ, CUL1, DLL1, DMWD, DOCK8, DPP6, EGR3, EPN2, FEZF2, HNRNPD, ITSN1, KDM1B, LZTR1, MEIS2, MUC5B, NBEA, NFIB, NR4A2, PAX5, RALGAPB, RNF25, SH3RF3, SLC2A14, SRRM2, ZNF548
